Paper: PMC8617050
Source: Rummagene, which extracts columns of genes from supplementary tables. Genes are given as human symbols even where the study used another organism, and not in the table's order.

Column: 41467_2021_27290_MOESM3_ESM.xlsx-Fig_2b-Unnamed_1
Genes (8): AGT CAT CGA GLYAT SERPINA1 TAT TSHZ1 UGT8
